Paper: PMC3725593
Source: Rummagene, which extracts columns of genes from supplementary tables. Genes are given as human symbols even where the study used another organism, and not in the table's order.

Column: v1.xml-Table_3-Nanoclay
Genes (16): SCN2A, AHSG, MAGI1, BRPF1, MTMR3, TTC13, ATAD2B, KIAA0232, COL6A6, PTPRS, DNAH1, HERC5, TOGARAM1, CSN1S1, KCTD3, NEB

Column: v1.xml-Table_3-MWCNT-PURE
Genes (17): KRT10, KIF7, CSN1S1, XIRP2, AGL, P2RX5, BIRC6, PLCE1, EP400, STXBP5L, TCTN1, PDGFRL, SYNPO2, SCN2A, AHSG, HCFC1, LRTM3

Column: v1.xml-Table_3-MWCNT-RAW
Genes (16): SYNE1, AHSG, TOGARAM1, SCN2A, CYP27B1, MTMR3, SYNPO2, CPS1, PTPRN, ATAD2B, CRYBG2, ALS2, COL6A6, BSN, SIPA1L3, CSN1S1

Column: v1.xml-Table_3-SWCNT-RAW
Genes (15): CPS1, AHSG, MUC5B, RPTN, DOCK4, KRT10, AARS2, NPTX2, JAG1, TCTN1, CSN1S1, ATAT1, COL4A6, ATP6V1B1, MAGI1

Column: v1.xml-Table_3-MWCNT-PVP
Genes (16): STXBP5L, CSN1S1, ABCC1, COL4A6, ALS2, BIRC6, ADAMTS16, COL3A1, AGL, AFAP1, XIRP2, SLAMF9, AHSG, ABCA1, MKI67, SCN2A

Column: v1.xml-Table_3-MWCNT-COOH
Genes (15): LCT, ABCA1, HCFC1, AHSG, BRPF1, MTMR3, TANGO6, NCOA6, SCN2A, CSN1S1, AARS2, DNAH11, BSN, ABCC1, ATAD2B

Column: v1.xml-Table_3-SWCNT-COOH
Genes (20): LCT, P2RX5, KIF7, EP400, ALS2, LRTM3, MTMR3, CSN1S1, COL4A6, ABCA1, ATAD2B, XIRP2, VPS35, PTPRS, NCOA6, AHSG, PTPRN, AFAP1, ABCC1, ATAT1

Column: v1.xml-Table_4-Gene_Name
Genes (68): ANKRD17, CACNA1B, DNAH9, ATP11A, PARG, PAK6, STRIP1, HSPG2, SERPINA5, MYO18B, SPTBN1, WWP1, HGD, NUP214, TBKBP1, DAAM2, PRRC2B, XIRP1, PCDHB1, VIT, HBS1L, ASAP3, PPARGC1B, ADGRV1, SWAP70, PRKAG2, GALNT5, FHOD1, RAPGEF2, WDR87, DNAH5, EIF4ENIF1, PTPRZ1, LRP1, FAAH, EPS8L1, KIAA1549L, NAALAD2, ZMYM2, GRIN2B, KNG1, JPH3, TOP2B, SMTN, LARS1, HERC2, SMARCAL1, NT5DC3, APOA1, STOX2, KLHL36, GCNT4, FAT3, ALB, PCDH17, COLEC12, ACTN3, DIAPH3, ZC3H7B, KATNAL1, MYH10, TTN, COLGALT2, PMS2, ANK2, MACF1, MDGA2, DST
